Source: Rummagene, which extracts columns of genes from supplementary tables. Genes are given as human symbols even where the study used another organism, and not in the table's order.

Genes (13): OGN, NDNF, SLC22A3, NRK, MMP17, AKAP12, ARHGAP6, SMOC2, COL16A1, PER1, LRRC17, GALNT15, PDE2A
Column: 12967_2023_4284_MOESM11_ESM.docx-0-Genes
Caption: prognosis were finally defined as candidate genes to define the MSC score (Additional file **11**)  Additional file 11. Genes related to prognosis in brown module. Prognostic genes in module correlated with MSC score

Genes (29): EGFR, HLA-C, CYTL1, IL18RAP, BATF2, WIPF1, FCGR2C, HLA-DQB1, CLIC2, SEL1L3, CTLA4, CMTM6, PIK3R2, IL27, PPP3CA, CDC42, OAS1, TNFSF13, CXCR6, KIR3DL1, BST2, CCL8, IKBKG, HAPLN3, PSME1, KIR2DL4, IFITM1, KLRK1, CD8B
Column: 12967_2023_4284_MOESM3_ESM.docx-0-Genes
Caption: melanoma and the formula of immune gene score were from the literatures (Additional file **3**)  Additional file 3. The immune gene signatures. The gene signatures involved in immunity from 5 literatures and their coefficients

Genes (16): SOX6, CITED1, GSK3B, PDGFRA, SIX2, SLC4A11, CTNNB1, VEGFC, REST, SOX9, SOX5, LTBP3, CCNE1, FZD1, FERMT2, WNT3
Column: 12967_2023_4284_MOESM1_ESM.docx-0-Metagene
Caption: MSCs have the capabilities of self-renewal and multidirectional differentiation. A total of **1**  Additional file 1. MSC-related gene signature. The gene signatures were extracted from the GOBP_MESENCHYMAL_STEM_CELL_DIFFERENTIATION and GOBP_MESENCHYMAL_STEM_CELL_PROLIFERATION in Molecular Signatures Database

Genes (26): TGFB1, FAP, CNN2, IL1B, SERPINE1, EGF, DCN, IL6, ENG, PDGFRB, EPHB2, SPHK1, EPHB4, PDGFRA, DLK1, FBLN1, PLAU, TGM2, FGF2, CXCL1, CXCL8, EDNRA, PLAUR, NRP1, CXCL12, VEGFA
Column: 12967_2023_4284_MOESM2_ESM.docx-0-ANG
Caption: of several published papers investigating angiogenesis in OC and from the HALLMARK_ANGIOGENESIS in MSigDB [**2**]  Additional file 2. Angiogenesis-related gene signature. The gene signatures were intersection of published papers investigating angiogenesis in ovarian cancer and the HALLMARK_ANGIOGENESIS from Molecular Signatures Database

Paper: PMC10334653
